Source: Rummagene, which extracts columns of genes from supplementary tables. Genes are given as human symbols even where the study used another organism, and not in the table's order.

Genes (127): AHR ARNT ATF1 ATF3 BACH1 BATF BCL11A BCL6 BHLHE40 CBFB CEBPA CEBPB CEBPG CREB1 CREM CTCF CUX1 E2F4 E2F5 EBF1 ELF1 ESRRA ETS1 ETV1 ETV4 FOSL1 FOSL2 FOXA3 FOXJ2 GABPA GATA3 HIC1 HINFP HLF HSF1 IKZF1 IRF1 IRF2 IRF3 IRF9 JUN JUND KLF4 KLF6 KLF9 MAFF MAFG MAFK MAX MAZ MEF2D MITF MXI1 MYC MZF1 NFATC1 NFATC3 NFE2 NFE2L2 NFIA NFIC NFYC NR2C1 NR2C2 NRF1 OSR2 PATZ1 PBX2 POU5F1 PPARG PRDM1 PRDM6 RBPJ RELA RELB REST RFX3 RFX5 RUNX1 RUNX3 RXRA RXRB SMAD2 SMAD4 SP1 SP2 SP3 SREBF2 SRF STAT1 STAT3 STAT5A TBP TBX21 TCF12 TCF7 TCF7L2 TEAD1 TEAD4 TFAP4 TFDP1 THAP11 THRA THRB USF1 USF2 VEZF1 YY1 ZBTB17 ZBTB48 ZBTB6 ZEB1 ZKSCAN1 ZNF121 ZNF140 ZNF143 ZNF214 ZNF274 ZNF324 ZNF341 ZNF350 ZNF384 ZNF394 ZNF547 ZNF680 ZNF76 ZNF770
Column: pgen.1009719.s022.xlsx-S3_Table_GxE_Overlap-tf
Caption: potential direct mechanistic interpretations of the environmental effects on genetic control of gene expression (**S3 Table**)  GxE Overlap.Overlap of dual evidence TF-eQTL genes with gene-by-environment interacting genes from Findley et al., 2021.(XLSX)  Click here for additional data file

Genes (96): ACO2 APBB1IP ARG1 ARHGAP42 AS3MT ATP6V0D1 BAG6 BET1L C3AR1 CAPZA2 CASP7 CASP8 CBX8 CCDC125 CD151 CD46 CDC16 CGGBP1 CIAO3 CRELD1 CYB5R3 DAGLB DDX51 DLG5 DPYSL4 EDEM3 FBF1 FBXO7 FBXW8 FGD2 FOXN2 FYCO1 GALNT4 GPANK1 HOMEZ IL2RB INPP5B IRS1 KIAA1549 LACTB LMOD1 MCM6 MED24 MET MLXIPL MPHOSPH6 MRAS MS4A7 MTCH2 MYO3B NDUFAF1 NUDT14 NUPR2 PDE2A PDE8B PLEKHA6 PLXNB2 PNKD PPP1R15A PRAG1 PRMT6 PRORP PRPF4 PSMD5 PSMG1 PSPH RMC1 RPS23 RPS26 S100A1 S100A13 SATB2 SETD9 SH3PXD2B SLC25A24 SLC35E2B SLC41A1 SP5 ST7L STAT3 STBD1 STOX1 TASOR TLCD2 TMEM50B TRAF1 VSTM4 WNT2B XRCC1 YWHAZ ZFP57 ZNF132 ZNF589 ZNF707 ZNF76 ZNF786
Column: pgen.1009719.s023.xlsx-S4_Table_GWAS_Coloc_TF-eQTLs-gene_name
Caption: these traits could be mediated by APBB1IP expression [46–48] (Figs 5C and S17 and **S4 Table**)  GWAS Coloc TF-eQTLs.eQTL genes in tissues that both colocalize with a GWAS trait and have a dual evidence TF-eQTL in that tissue, filtered for r 2 > 0.4 between the lead TF-eQTL variant and lead colocalizing variant.(XLSX)  Click here for additional data file

Genes (128): ARNT ATF1 ATF2 ATF3 BACH1 BATF BCL6 BHLHE40 CBFB CEBPA CEBPB CEBPG CREM CTCF CUX1 E2F1 E2F4 E2F5 E2F7 EBF1 ELF1 ESRRA ETS1 ETV1 ETV5 FOSL2 FOXA2 FOXJ2 GATA2 GATA3 HIC1 HINFP HLF HSF1 IKZF1 IRF1 IRF2 IRF3 JUN JUND KLF4 KLF9 MAFF MAFG MAFK MAX MAZ MEF2D MITF MXI1 MZF1 NFATC1 NFATC3 NFE2 NFE2L2 NFIA NFIC NFYA NFYC NR2C1 NR2C2 NR2F1 NR2F2 NR4A1 NRF1 OSR2 PATZ1 PBX2 PKNOX1 POU5F1 PPARG PRDM6 RBPJ RELA RELB REST RFX3 RUNX1 RUNX3 RXRA RXRB SMAD2 SMAD4 SOX5 SP1 SP2 SP3 SREBF2 STAT1 STAT3 STAT5A TBP TBX21 TBX3 TCF12 TCF7 TCF7L2 TEAD1 TEAD4 TFAP4 TFDP1 THAP11 THRA THRB USF1 USF2 VEZF1 YY1 ZBTB17 ZBTB48 ZBTB6 ZEB1 ZKSCAN1 ZNF121 ZNF140 ZNF143 ZNF146 ZNF18 ZNF324 ZNF331 ZNF341 ZNF350 ZNF384 ZNF394 ZNF547 ZNF680 ZNF76 ZNF770
Column: pgen.1009719.s023.xlsx-S4_Table_GWAS_Coloc_TF-eQTLs-tf

Genes (157): AHR ARNT ATF1 ATF2 ATF3 BACH1 BATF BCL11A BCL6 BHLHE40 CBFB CEBPA CEBPB CEBPG CREB1 CREM CTCF CUX1 E2F1 E2F4 E2F5 E2F7 EBF1 EGR1 EGR2 ELF1 ESRRA ETS1 ETV1 ETV4 ETV5 FEZF1 FOS FOSL1 FOSL2 FOXA1 FOXA2 FOXA3 FOXJ2 GABPA GATA2 GATA3 GATA4 HIC1 HINFP HLF HNF4A HNF4G HSF1 IKZF1 IRF1 IRF2 IRF3 IRF4 IRF9 JUN JUND KLF4 KLF6 KLF9 LEF1 MAFF MAFG MAFK MAX MAZ MEF2D MITF MXI1 MYC MZF1 NFATC1 NFATC3 NFE2 NFE2L2 NFIA NFIC NFYA NFYC NR2C1 NR2C2 NR2F1 NR2F2 NR4A1 NRF1 OSR2 PATZ1 PBX2 PKNOX1 POU2F2 POU5F1 PPARG PRDM1 PRDM6 RBPJ RELA RELB REST RFX1 RFX3 RFX5 RUNX1 RUNX3 RXRA RXRB SMAD2 SMAD4 SOX5 SP1 SP2 SP3 SREBF1 SREBF2 SRF STAT1 STAT3 STAT5A TBP TBX21 TBX3 TCF12 TCF7 TCF7L2 TEAD1 TEAD4 TFAP4 TFDP1 THAP11 THRA THRB USF1 USF2 VEZF1 YY1 ZBTB17 ZBTB48 ZBTB6 ZEB1 ZKSCAN1 ZNF121 ZNF140 ZNF143 ZNF146 ZNF18 ZNF214 ZNF274 ZNF324 ZNF331 ZNF341 ZNF350 ZNF384 ZNF394 ZNF547 ZNF549 ZNF680 ZNF76 ZNF770
Column: pgen.1009719.s021.xlsx-S2_Table_Dual_Evidence_TF-eQTL-tf
Caption: across 154 TFs and 2,136 genes, represent potential TF regulators of genetic variant effects (**S2 Table**)  Dual Evidence TF-eQTLs.TF-eQTL genes with two lines of supporting evidence (2+ tissues or cross + within tissue). Each row represents a TF-eQTL in a single dataset.(XLSX)  Click here for additional data file

Paper: PMC8830792
